Gene lists read by software from the paper's tables and supplementary files (Rummagene). Names were converted to human gene symbols, whatever the organism studied; row order is not kept.

Genes (649): KCTD6, SELENOT, SLC25A37, CREBRF, TMEM59, BMP7, EVC, FBP1, CORT, DNALI1, CDH3, TFF3, DCPH1, CIPC, SRC, RUNDC1, YPEL2, H2AC6, DESI2, CDC42BPA, LPAR2, RAB23, PHETA1, MCU, ZNF74, CDC20, VGLL4, CMBL, E2F3, HEATR1, CPA4, TFF1, CLUH, IDH2, ZNF469, TLN2, SKP1, GTF2H4, EMILIN1, GJB2, RNF217, ISLR, SALL4, FAT1, TENT2, MRPS27, PRRC2A, UGCG, DBN1, TOM1L1, SLC16A3, MMP1, CEP120, RFWD3, KIAA1217, UBQLN4, FBXO8, AUH, PPP1R14B, NREP, TMEM116, PSME4, ARL1, BAK1, CHCHD5, MPZL1, COL8A2, TEAD4, CAD, KRT6A, COMMD10, SH3RF3, MAN1C1, IGBP1, KBTBD4, PMEPA1, ABCG1, FCGRT, RAI14, BCL2, DYNC2LI1, RAB37, AFF3, VASH2, BORCS7, CDC42EP1, SLC5A6, BCAS1, LETMD1, IER5L, GNPDA2, NTM, EFNA4, SLC4A11, TEX264, PLEKHF2, GATAD2A, DYNLRB2, EIF5A2, TP53BP2, HSD17B2, CTR9, RBMS2, RAD17, PRIMPOL, AMER1, RBMS1, ARSG, ANKRD6, KIFBP, CD24, INAVA, GLG1, AKR7A3, HAGH, PRSS53, SMIM14, ITGA5, FBXO4, KPNA4, PLAAT1, PHGR1, NUP93, SYTL4, MFGE8, EXO1, SPG11, ARPC1B, MORC2, BBOF1, VGLL1, CHMP4B, SKIC8, CYB561D2, CRACR2A, PDHB, RRP36, ENPP4, CHMP5, CD276, IL4R, ZSWIM4, NXN, ABCA5, NPDC1, PLEKHM2, HOMER3, IK, LOX, MGST2, RABEP1, EIF3J, CKAP4, ALKBH1, TIAM2, TRAPPC13, OXCT2, CAVIN1, SLU7, CAMLG, TMSB10, TCEA3, CA9, AARS2, CNTN6, SLC16A10, TBCA, FOXA1, PRRX2, BTF3, RLN2, RPS27L, TMED4, AEBP1, U2AF1, PIGT, USB1, TCEAL1, ARHGEF4, HEPH, PDZK1, NOVA1, RPP40, TMPRSS13, NUDT16, BMS1, DENND2B, GSDMC, PVR, TLCD3A, RSBN1L, EFCAB14, EXT1, NBEA, SYDE1, MDP1, KRT7, CDH2, ENAH, PIEZO1, PDSS1, SKP2, APIP, NECAP1, LSM2, GLRB, MYO5C, CCNE1, DDIT4, CARHSP1, ANG, RCN3, TTL, RRBP1, PLPP4, MYL5, TCEAL3, DCBLD1, S100A11, ALDH6A1, CPXM1, P3H3, CLIP2, COX7C, YIPF6, RCC1, TRAK1, HJURP, SERINC3, UBR2, LMNB2, COLGALT1, PTPN14, GRAMD2A, CLASP2, IL6ST, PCMTD2, MICALL1, LIMK1, PIGH, TGFB1I1, XBP1, CNN2, PNPLA4, PCBP4, MMP11, MYL9, SPCS1, NKX3-2, TFRC, PLOD1, DPYSL3, FIS1, SURF1, RERG, THBS2, TNFRSF12A, PREP, GAMT, CCNG1, GIN1, SYF2, EFCAB7, RANGAP1, GPC2, DCBLD2, EDN2, PLEKHN1, AGR3, CDK19, MVD, FBXL15, TTC7A, STXBP3, IGF1R, HCAR3, HNRNPK, BAX, SRPX2, DACH1, NCBP2, ATAD3A, SLC39A1, MAOA, ABHD14A, ACTN1, CACNA2D2, YEATS2, GLYATL2, ELAPOR2, MOAP1, EMC7, RIPK4, COL5A1, RRM2B, LRRC15, BTG2, NOTCH3, SYNDIG1, BEND6, SPSB1, LPCAT1, THSD4, MPZL2, NCS1, GAPDH, PFKP, PROM1, DNMT3B, COL18A1, BYSL, SMO, WWP1, SYBU, DRD4, MRPL54, TOMM40, KCNG1, PIF1, NEK6, KANK4, ANTXR1, ALG13, NUDT2, ITPRIP, TICRR, TIMM44, NECAB3, LMO4, CCDC121, FAAH, ELOVL5, PRKX, CIRBP, GLS2, PRICKLE1, PNRC2, CCNDBP1, OMA1, MMP14, FGF11, DOK4, TMEM192, PIGP, CPEB2, SARAF, DNAJC12, GAREM2, SF3B3, COL11A1, PSAT1, FOXQ1, COL1A1, PIGB, NR2F2, TRIM23, PPARD, HS3ST3A1, NT5DC2, CTIF, AGTR1, NRBP1, PLEKHA3, PLOD2, RGS22, TMBIM4, CCDC170, MLH1, SEC61A1, FUCA1, SERPINB1, MLPH, STK38, SERPINI1, LAD1, TTYH3, LYPD6B, CASK, GATA3, BRD8, MTHFD1L, IGF2R, KIF26B, MYO10, MFHAS1, MYRIP, KIFC1, MFAP1, GOLM2, TAGLN2, COX6C, NPEPPS, SH3PXD2A, FAM174A, RCC2, SCN1B, TSG101, LCMT2, NR2C2, UMAD1, PRDX3, TTK, BACE2, ANKRA2, ALG1, TPD52L2, NFU1, STARD10, CHAD, SRPK2, SUB1, FNIP1, CHMP2A, EML4, TRIM4, RBM38, SINHCAF, COL7A1, TTLL4, VSNL1, MRFAP1, GSK3B, RNF14, ELP2, TENT4A, MRPS30, CALU, PCDH7, TBC1D9, TTC39C, TMEM158, ENO1, POLD4, COX17, ZNF670, CST3, XPO5, PPP1R13L, SLC29A4, LONRF2, DTNB, S100A3, FN1, RHOT1, SMTN, EIF4G1, GPR161, MEIS3, ACADSB, ALPK2, RPL15, FDPS, EVA1A, SRD5A1, ANKRD29, MYO9B, BMP1, SGIP1, NAT1, SLC36A1, BEND3, ZG16B, RPH3AL, ANXA9, CORO1C, FAM120AOS, C1QTNF6, NPRL2, TMSB15B, TAF1D, TSPAN13, HINT2, ZNF462, MRTFA, BCDIN3D, AGR2, COL5A2, WDR46, PREPL, FBXL5, ZNF552, KRR1, VARS1, TMEM144, CPLX1, CHPF, APH1B, PSME1, PLCB4, DAZAP1, SNTB1, MXRA5, KLHDC3, SOX11, HDDC3, PDE9A, ALDH3A2, RRAGC, RNF144A, PPP3R1, XXYLT1, COL6A2, ESR1, SH3PXD2B, MSN, JKAMP, DDOST, TRPV6, SMCO4, SLC39A6, CBX2, FAM241A, NUDT6, CA12, ATG9A, KIAA0319L, NARF, SPR, TEAD2, SIAH2, THAP4, ABAT, PXDN, SMOX, EIF4E3, ST14, LEO1, EGFR, TBC1D7, PTPRN2, ADAM19, DCLK2, TMEM132A, IKZF5, CAVIN3, SHMT2, TNFRSF21, CGRRF1, SPHK1, P3H1, WNT5B, RGS5, CARM1, SDC1, PHOSPHO2, CYB5D2, RSPH1, ADCY1, KIF2C, CDCA7, KHDRBS3, ELK1, HEXIM2, PDPN, DNAJB5, F8, TUBB3, SAMD4B, CTRC, ADCY9, IGF2BP2, PAIP2, SLC27A2, CFAP36, OSGEPL1, IDNK, PPP1R14C, GFM2, LUZP1, GFOD2, MTHFS, SYTL1, TRMO, MSL3, DUSP28, CARD11, FLNA, GFPT2, PTCD2, PPP2R5D, SEC22C, PLXNA1, PDLIM7, RPF2, OCIAD1, CDR2L, TPM2, P2RX5, CCDC126, PABPN1, CALCOCO2, DBP, VASN, UCK2, CAVIN2, GLIPR2, FSIP1, MFAP2, P4HTM, SOX4, SH3BP5L, RETREG1, RNF103, TRIB2, TTC8, SCARF2, MRC2, CHFR, NUTF2, IGFBP3, BECN1, HAUS7, CARD10, PLAU, NRIP1, SERPINH1, LIMK2, FSCN1, PLPP6, LIPT1, B3GALNT2, EFS, NDUFAF1, SLC25A20, TNC, PLCH1, NSA2, CHST3, ITPR1, HHEX, FRAT1, CD99, KRT81, PPP1R12B, VDR, KIAA1549L, BCAT2, KDM1A, ILRUN, GLIS3, DAPK3, NSF, NCK2, PDXK, CRBN, APCDD1L, CTSZ, EGFL6, ITGA11
Column: Table_1.xlsx-Sheet1-Correlated_Gene
Caption: Click here for additional data file

Paper: PMC8339706
